Gene lists read by software from the paper's tables and supplementary files (Rummagene). Names were converted to human gene symbols, whatever the organism studied; row order is not kept.

Genes (2032): PEF1 MED12 COIL TOMM34 FURIN ADCY2 ADGRA1 CBL RUVBL1 ING1 ZNF410 CDHR2 CNNM1 POLH SLC23A2 INSR NOL4L WDR74 ANP32E YJEFN3 RNF31 DAB1 KPNA2 TOX4 KCNV1 LURAP1 USP10 PSMD4 ELK4 PINK1 DIS3L2 TNPO3 UBR5 CDH22 DDX6 VWA8 TYK2 XPC MTCL1 BAIAP2 FRA10AC1 NEDD4L CAMK2A MTOR FTL MYO5A SH3BP5L UBR3 PRNP ILK ZFX ADGRB2 GLRB CBX1 P2RX7 CALM3 RAPGEF6 TRIM25 PSME3 LATS1 SYNPO2 PRKRA HECA BEX2 LMBR1L CX3CL1 NCS1 FLII ACVR1B HMGN3 BAG6 MTRF1 ADAM17 BSDC1 HYCC2 GLS TARDBP PLEKHM2 PDE4A ACACA LRIF1 TBP PAM MAD1L1 ECD ESRRA YIF1B JPT2 GSK3A LARP4B GBA1 SIK2 PRKAG2 PIK3CA DRC1 NT5C2 MAPT PARP11 CCDC6 PPP2R3A PRRT2 HAX1 RASD1 LDHA MAPRE2 RBM10 PCDH17 MYO6 AKT1 BECN1 ERCC2 AKAP8 ICA1 CHUK GMDS APTX LANCL2 PMS2 PKD1 DMXL1 DMD TIMM29 RELA TOMM40 PKIA KPNA6 AMFR SH3BGRL2 GIPC1 DYRK1A SAMD4A PDCD6 HRH3 HADHA PRPF31 BACE1 PPP1CA CREBBP PSMD3 CTSA SMARCAL1 PTPRF CDKAL1 DHRS1 CCT7 RAB7A AKT3 SHANK3 NR6A1 SELENOT SP3 NR1H2 GRAMD1A PABPC4 GPR135 SEPTIN9 MITD1 PEG10 TUBA4A RO60 SNRNP200 HS6ST2 SRFBP1 CACNG3 LSG1 GSTO1 GABRA5 KCNJ6 SLIT3 FOXG1 CREG1 INA CINP ANKRD17 ARNT PSMA6 GALE ITPRID2 ADAM9 AARSD1 TMEM192 MZF1 CSNK2A1 SYNGR3 RB1 CLN5 CDV3 URGCP CDH2 HSPD1 GABBR1 PREPL NAA15 RHBDD2 SCFD2 TET1 YTHDC2 AXIN1 RWDD4 SPPL2A GNS CELSR3 GOLGA2 PIK3R1 ERCC5 PRICKLE1 TCF20 NUDT16L1 CCKBR DAZAP2 ADD1 BCL2L13 CYBC1 SECISBP2L NRDE2 VPS4A DMWD RAB28 YY1 APEX1 PRPF19 SRCIN1 HSPA9 L1CAM DKK3 RHOA FEZ1 NELL1 SCAMP4 AP2M1 TSC1 PTCD1 TERF2 RETREG3 HNRNPLL SRSF1 DOT1L ALG11 PGK1 PKD2 DNAJB1 RIMS3 PSKH1 CASP8AP2 ABCD3 TAFA5 SHLD2 DTNBP1 KNDC1 RARA RPRML KDM6B NECTIN3 DPP8 POU2F1 ALKBH5 DNM1 PPP1R7 FDPS WASHC3 MRTFA KHDRBS1 SLC38A7 MRTFB TMEFF2 LRRC20 CNST CCDC7 GMPS GRM7 ITPKA XPA SMARCB1 TMTC3 FNDC3A MAP2K5 GAS2L1 PAK2 ATXN3 SNRPD1 DGAT1 WASL NCEH1 ACYP2 ANKRD13A CENPP KCTD20 RHBDD1 RTN4 ASXL1 PRPS2 MRPL45 CCND2 DPF2 CHRM3 RRP15 GRIA1 KCNC3 P4HTM COL7A1 EIF4EBP2 MSH3 RTN1 PNMA2 SLITRK2 KMT2A OGFR CDK17 PRKAR1A RRP1B TMEM43 SKP2 RIMS4 PSMC2 MAP7D1 SKP1 ARL15 GRIN2B EIF4E CD276 PRDM15 FBXW7 ERC1 NCAM1 SUMO1 CCDC124 XRCC6 KLHL26 NAP1L5 HTR1E HIVEP2 RAD54L2 NAT10 NR2C2 CAD ATG7 ABCB6 DAPK1 RAB11FIP5 TAB1 MCCC1 ZDHHC17 PRKDC GLOD4 N4BP2 TPMT ARHGEF7 TBR1 COASY POLR2H DNM2 SLC39A9 EXOSC10 HUWE1 CRKL PLEC CCDC136 SMPD3 TLK1 NUMA1 RNF121 CACNA1D PCCB NBN NR3C2 CKAP4 EID1 RBL2 SH3GLB2 FTO XPO6 DHDDS NAA16 STOML1 DNAH9 RCC1 ATR CUL4A EIF2AK2 DLG4 GPBP1L1 ASCC3 ADAM10 PSMD2 SSBP3 RBM27 ALG13 YIPF5 GLB1 COQ8A TUSC2 ZNF280C ALG9 FSIP1 IL34 SLMAP RBBP4 GFPT1 TRPC1 COL5A1 CEP44 MAN1B1 MFF SYNRG SNAP25 SMAD7 TOPBP1 POLE PRKAA1 KCTD10 U2AF2 ZNF106 SMCHD1 CLK3 SLC12A6 CSPP1 FMN2 STIM2 TMPO CACNA1B IRF2BPL SLC25A11 PER1 EPG5 PPFIA4 MED1 ADRB1 CAMK2B RFX1 CTTN TIMP2 PGAM5 SPICE1 TRPM7 HDAC4 TUFM CDKN1B ELK1 UBE2D2 SRCAP GRIK5 PPP4R4 JPH1 BICRAL ATXN2 PRKN STAT5B TBC1D22B ELOB ENO2 RECK HSPA8 NEFM HMGCR ERG28 NEK1 HEXA SMARCAD1 METTL2A CRHR2 PGGT1B IL12RB2 TOP2B C1QL3 SLC8A1 CMSS1 SACS TRAF3 CDK5 PDK1 NQO2 PRMT1 FASTKD4 TTI1 GLYR1 CATSPER2 TDRD7 CNTNAP1 PGAP1 TASOR2 MON2 NECAB2 KIAA2013 MAP1A CUTA FAM161A P4HB RCN2 NEFL PLEKHO1 DNAH1 LPCAT1 DDX39B TSG101 EFR3A CLN3 AP1S3 UBE2L3 SRI SORCS1 DAZAP1 ANO3 VCL PAK4 SFXN1 MAL2 CLCN3 ECHDC1 THRB PITPNB NCOA4 ZBTB16 PGAP2 PTK2 KCNK12 GPR22 CCNT1 CDH13 KIAA0408 SEC23B SAT2 APPBP2 PRCP TANGO2 PAIP2 TUBB MYEF2 PRKCE ZCCHC2 NCBP3 PTPN1 MAPK9 MICAL2 RASSF5 CLOCK ITGA3 ZSCAN12 PPM1A GAS6 BIRC2 SLIT2 SWT1 LONP1 HTATIP2 SLC25A39 ACHE MPPED1 STUB1 FAT3 ADCYAP1R1 VSTM2L PORCN EPHB2 KIF2A AKTIP ZBTB25 SMC3 ZBTB4 EIF5A RMP64 APOL2 CSNK2A2 MAGI1 SF3A1 ZNF639 PPP2R3C FECH MAEA NEK11 VGF PGD ZBTB10 PTPA ALAD DDX27 CLSTN3 ARHGAP35 KHSRP LPXN PCID2 ABAT SMYD3 PTBP1 EED SLC6A17 KCNT1 ZBTB1 ADGRB1 NIFK ABTB1 PTPN13 TFAM NOC3L NFE2L1 ASH2L SORCS2 THY1 PLAGL2 EPM2AIP1 GSR C1RL LUC7L TCF4 TTC9C TMEM209 CACYBP FAM193A PSIP1 RAD18 BRIX1 LRP6 MOB4 HDAC3 EDRF1 CNNM3 PDZD4 KIF1A ZDHHC22 ATXN2L PPID OSCP1 LIPA GPN2 ACSL4 CHD3 ATL2 AKR1B1 NUP93 IGSF9B DVL1 CCDC61 EIF4G1 SPATS2 ATPAF1 IMPDH1 CHAMP1 SEC13 DDX3Y NCOA2 MTFR1L SPECC1L SYP RHOT1 EFTUD2 CDK7 ARFIP1 MSH6 BID FAM168A MTHFD1 WWP2 ATP5F1A BAD APH1B ZC3H7A NFX1 KCNQ2 CLGN NTRK2 ACTN1 NRN1 MLXIPL HEXB NOL4 CCNY GPR137 NUP214 SMARCE1 PRPF3 IRAK2 DMXL2 ZNF395 FOXO3 KPNA3 NEUROD2 ATP7B GTPBP1 GART USP32 PMS1 VAPB CACUL1 ACAT1 POMGNT1 NT5DC3 CADM4 EHMT1 GABRD CKAP2 DVL3 TSNAXIP1 PPP3CA IMMT RBMX MAPK8IP2 LIG3 MTPAP CDK10 RANGAP1 ROCK2 PLCB1 GABRG2 SNX1 LPIN1 AHR USP9Y RMND5A ZNF512 FMN1 CDK16 TSPAN7 JAK1 TMEM120B IFT25 ASCC2 SYNCRIP FNTA ELAC2 KIAA1191 OSBP2 SCN3A HNMT PLEKHA1 CCT3 RIDA TP53BP1 EPHB6 TCF3 FDFT1 PGM1 NPY1R KDM4A EEF1G RBBP7 DHX9 CENPV NUP107 UBE2D1 FUBP3 CDC34 IGBP1 ZNF8 GNAQ ZFYVE26 BRI3BP IPO5 FBXO45 RCAN2 EGR3 STMN2 ZFAND5 ABCD4 B3GAT1 TNFRSF21 BAALC CDC27 SNX30 STK40 KCNH2 RECQL SIMC1 USP36 GABRA3 RAB9A SULT1A1 SLITRK5 SMAD2 NRF1 CYFIP2 TUBB2A MKRN2 BCOR OCRL TCOF1 CADM3 MCM3AP TSLIG3A CUL2 SEC16A AXIN2 HTR2A HRH2 BRSK2 NEK4 SMAD4 ARF1 PIK3R2 AP3B2 RNASEH2B B4GAT1 NCLN SIRT3 GPATCH11 PRXL2A ZNF142 DDX55 EPHA7 RUNX1T1 MIPOL1 STRIP1 MTAP CFAP263 TRAF5 ITPR1 ANAPC1 KLHDC2 ZNF827 TEFM FDX1 DCTN1 AP3D1 ZER1 HDAC9 SCPEP1 RASA1 UNC5A TKT PRKACB TRAF6 CHRM1 GSDMB PDCD6IP NUP153 KPNB1 CD47 ARL17B SLC25A4 CANX PTCH1 LINGO2 BMP8A NPTN RC3H2 PPFIA3 HPS5 SQLE ALDH3A2 ESF1 NGDN SEMA4C HECTD4 SDHB BAG2 ZNF281 GNAO1 RNF187 KAT2A POLDIP2 APMAP COLQ PPP1R16B CRIPT MINPP1 TMEM200A KCNB1 PYGB RPF1 GRIN1 SYT16 PAK1 SHFL CSNK1G1 JADE1 USP11 EMSY SRF ZBTB49 PSPC1 CCT6A TXNRD1 DNAJC10 MLH1 YTHDF1 RC3H1 HSP90AA1 PGBD1 ULK1 SSRP1 XPO1 RSPO2 PDE4DIP RGPD8 PHF10 PTPN2 KCNH1 EVI5 DDX19A SNCA STK4 ARID1A VAMP3 PSMB5 CRY2 ECHS1 DPY19L2 DTX1 PANK2 DDX3X NNAT YLPM1 BTBD9 TERF1 NCK1 IDH2 VPS13A PPP1R9B SPATS2L GBE1 CLK4 FAF1 FLRT3 POLR2M HDAC6 AP2A2 SLC2A3 FXR2 UNC13A GOT1 GBF1 SLC9A1 WWC1 RBCK1 ZNF326 CXADR PPFIA1 CBLB UPF1 LGALS8 EFHC1 FOXRED1 TXNDC9 VSTM2B CFAP43 MEIS3 KRAS CEP112 DMPK SLC35E1 CSNK1A1 TLK2 MPP7 NREP HNRNPUL1 MDM2 RAB5A METTL16 EFR3B DDB1 OGDH HCFC1 ACVR2A LRBA PANX2 NKAPD1 SDAD1 CACNA1C SLC11A2 LAMP1 PI4KA NAP1L3 WNT3 DHFR NIPSNAP1 ZBTB40 DYRK1B XPR1 UMPS SLC17A5 ADGRL1 EMC4 NUDCD2 DNAJB2 RAB11A NEK6 DDX51 HEXIM1 NAAA KCNK4 SPRYD7 ERRFI1 VPS37B MXD1 DDI2 CD200 RXRA ANKZF1 PBX1 POLR2B PWP1 SEMA4B HSF1 MAN1A1 TBC1D30 EPHA10 FLCN RILPL1 SUGP2 FABP3 ANKS6 ZFYVE21 EIF4ENIF1 CLK2 CSK SSTR2 GRM2 BMPR2 SMARCA4 HK1 SLC35G2 NDUFA3 GSS GTF3C1 BMPR1A SPECC1 MAPK1 CARF SRA1 PPP2CA ATG16L1 GDA ATP1A1 ZNF346 HEATR3 DIP2A ARID3B GCN1 CDK8 FER IFRD1 GPBP1 NUDCD1 ANKHD1 KCNIP2 CGRRF1 SLC17A7 SMAD1 NETO1 ZNF608 ABCG1 ZC4H2 TRIM66 FHL1 RBM15 DNMT3A CNIH4 MAPK10 BCAS3 ARHGEF2 FAM76B RETREG1 TECPR1 CSMD1 NEMP1 CRHR1 TRMT1L FBXW11 KCNMA1 YY1AP1 PPP4R1 TRMT2A PILRA EIF4A1 IRS2 AIFM1 PRKAG1 STMN3 POMT1 SCG5 TRAF2 FIP1L1 JAZF1 PRKCG DRG1 EMC1 ELAVL1 STRIP2 PFKP SREBF2 PER3 FOXJ2 CTDSPL PTK2B CEBPD FBXO16 GRM5 NUCB2 API5 FBXO25 SCAPER SDHAF3 STAU2 NCOR1 SS18 PDHA1 NBL1 MPHOSPH9 DVL2 BNIP3 SMARCC1 AKAP11 WASHC2A ABCA7 DNAJB12 STK35 ZNG1B SNX27 HRAS UCHL1 TACC2 IL11RA GSE1 CSNK1E RASGRP1 CLEC16A BCCIP GNB1L ZBTB21 NFATC3 EMD THRA TBK1 GAA ATP2B1 TMEM185A CAND1 HDAC8 PM20D2 EIF3A RAN ZMYM3 RUVBL2 IKZF4 SETD4 FZD3 XPO5 GNPAT PELP1 SLITRK1 SRC AGO1 SCG2 BCAR1 CLSTN1 NTPCR NME1 FKTN RTL8C BRAF CYP46A1 PRICKLE2 OLFM1 ABL1 GRIK4 SF3B3 TSPOAP1 RIPK1 KCNK1 FIBP COL21A1 PURB VHL ZFYVE1 NSD2 TMX1 CCDC57 WDR26 CACNA1G POR SFSWAP RBBP5 SLC29A1 SENP6 C1QBP POLR2C ADIPOR1 HIF1A NEURL4 ZMPSTE24 LENG8 PRPSAP1 CDC73 ARRB1 KMT2D HGS HOPX CARM1 GTF2I PDGFA TTC4 LEPROTL1 AGAP3 CPEB1 PKM XPNPEP1 CREB1 EFNB2 CTNND2 ATP6V1H SESN3 CAMKV MINDY2 KLF16 UBE3A TNKS MTR UTP23 ADAR ITCH ZYG11B KCNK3 HERC2 KDM3A CBLN2 ATP5F1C KCNC1 GPHN SMC1A BTAF1 HSF4 ANKRD40 MFN2 WWP1 STYK1 CLTC E2F4 FOXP1 TPPP VPS35 SMURF1 MPDZ RIPOR1 GORAB SCN8A KDM5D UQCC1 DST DNAJA3 DHX29 SCAF4 TIMM50 KCNK10 DDX25 CCK SMARCA2 MAP1LC3B APP TSHZ1 ATIC AP1M1 PRRC2A ERCC4 LIMK1 ZYX PLCXD3 NDRG4 SNX16 MRFAP1L1 METTL3 PML OTUB1 MED12L CCDC91 HSDL1 MTA1 TRO BMI1 DAG1 NOM1 CDAN1 MDM4 TOP3B ERN1 ABHD6 MAP4K3 HDAC5 CCDC14 MOB2 TOM1L2 CAMSAP2 TPT1 IL17D CUL5 GRIA2 HDAC2 HNRNPH1 RPN1 DAP3 PFKFB3 SMARCA1 IRS1 PEA15 SART1 GNB3 RPAP1 WDR5 MAN2B1 SH2D3C NRXN1 ICAM5 ETV3 PDXDC1 CYREN ERCC3 GAD1 XPNPEP3 WBP2 RLF DKC1 CASP9 MAPK8 HSPBP1 ZC2HC1A ATRX DEK DCLK1 CUL3 ROCK1 IGF2R PITHD1 ZMIZ1 REPS1 DDX21 CABYR HPCAL1 CASP3 SORD DCAF1 TM9SF4 TDRD3 MVD PEPD SLITRK4 AFG2A EHBP1 PSD GPR63 CDC42 MTREX KCNJ9 CKAP5 ZCCHC3 HSPA4 RCOR3 MAP1B ZNF177 DBN1 TRAFD1 UNG NR1H3 PARM1 FGF13 IQSEC1 CIP2A UBAP2 WAPL RPTOR SDK2 ECSIT RNF167 STRN4 SLC4A1AP ELMOD1 LSM12 SP1 MAP2K1 NRSN1 POLB STXBP5 TMEM130 CISD2 RCOR1 TSHZ2 UEVLD PC ASTN2 ANKRD13D ART3 CPEB2 PRKCB RIPK2 BCR POLR2E HADHB POGZ NAV2 THUMPD3 SETDB1 PKNOX2 IDH1 TYRO3 HPCA UBE4B SPATA7 AFF3 INVS BMAL1 ACAP2 KLF12 FAM117B WDR37 PCDH10 MGMT SOS1 PDIA3 E4F1 PDHB USP5 PIK3CB MEST CFDP1 EP300 MAP1S NR3C1 MAP3K7 ERAP1 JDP2 DDX1 SMAD3 MYH10 ATXN7L2 CCT5 CREG2 CYCS MARK2 ZNF341 SEZ6L2 PDE2A PHF6 PRKCI PTGES3 PDZD7 PRKAB1 SPIN1 MTHFR KDM6A ELOVL5 ARMH3 SESN2 SYNM PROSER1 GUSB HCN2 RAF1 NPAT SLC2A4RG CPSF6 RAD52 MSH2 RAI2 CCAR2 ZCCHC8 TNIP1 CDKN2AIP CASK TMUB2 KEAP1 CRYZL1 ATAD3A MAPK3 KCNH3 TSC2 KLHL24 NF2 MAPK8IP1 CNR1 CDC37 CUEDC2 STIM1 CORO1C MRE11 SUPV3L1 GANAB NOS1AP CACNA2D1 DNAJA1 TRPV1 DICER1 HTT RBM19 AP3M2 CC2D1A FBLN5 CRK CDKL1 SCRN1 SIRT7 SHARPIN SLC38A1 HNRNPD VSNL1 PARK7 BCL7B TBCK TMEM106B ACLY MAGI3 LIG4 WDHD1 ERGIC2 CEP85 MALT1 RABL6 ADORA1 SDHA ZNF451 YTHDF3 DNAJC9 TMEM201 MEGF8 CAPN1 NTNG2 ZFAT SIAE ZMIZ2 SNX10 DRD1 WDR12 HSPH1 MNS1 EPB41L3 LRRC47 MCHR2 VPS13B RBM14 HRH1 DDX50 TWSG1 SH3BP5 KDM5B SOD1 IPO7 PPM1H PTPN11 ABCA3 HYOU1 PRKAA2 ZUP1 CRTAC1 IFNGR2 SNX8 TMEM33 MLXIP STAU1 ATF4 RAPGEF5 CDK9 PRR14L CAMK2D CTBP1 BMPER MAPK14 JRK CEP128 RPS6KA5 ORAI2 CNOT1 GRIK3 YWHAZ VPS50 DNMT1 TADA2A EPHA4 FKBP11 FUS ARL8B PMM2 PREP SSX2IP UBE2I ATF6 CFAP20 PXN PTPN5 RSPRY1 STK11 SEPTIN6 URB1 DPYSL2 PTPDC1 GRID1 ATF1 GABRA2 AAR2 ATL1 PCDH11Y ILF3 MAPK8IP3 GABBR2 LDLR MMADHC COMT SIAH1 ODF2L PIH1D1 CDK6 DNAH7 PLEKHB2 DZIP1L RFC5 PDE4D TIAM1 NCOR2 SFPQ EZH1 TRRAP TFE3 TMEM237 R3HDM2 NKRF TOLLIP CFAP46 TRIM23 CPEB3 MAPK12 HBS1L GCLM CHAF1A SIGMAR1 GRK2 GLS2 KLHL8 CBX7 CCT8 RUFY2 AP2A1 CAMK1 NECTIN1 ZCCHC10 GSK3B PTCD3 KCNA4 BLVRA FKBP15 GABRB2 GOLPH3 NRXN2 PIN1 NAA40 OPRM1 UBAP2L PDIA2 LARP4 SNTB2 NONO BAP1 EHMT2 NSUN2 SEL1L CLPX AP5B1 LMNB1 ME1 MAP1LC3A TRAP1 NFE2L2 KCNK9 WRN SNX19 PRKCZ THAP2 VLDLR BCL11A FADS1 DHCR24 XIAP NRSN2 EEF1A2 REXO2 PSD3 HDAC10 RUBCN PAK1IP1 EIF2AK4 CTNNAL1 CD46 NMNAT1 NOLC1 NCBP1 EIF2S1 GNA11 SIRT2 PHF8 TRUB1 HNRNPM RRP12 FBXO33 ADRA1B CNRIP1 PHB2 PER2 GRM1 RSRC1 TASOR CYLD LGMN PIK3C3 TCFL5 CSNK2B ZSCAN26 LZIC FASN XRCC5 ODR4 RTN4IP1 IPO11 ECPAS NF1 NDUFAB1 ATPSCKMT SART3 ZBTB48 FAAH DHX57 RSBN1 ATP2A2 SEMA7A AFG1L PNPT1 TXNDC16 AKT2 SRD5A3 RAP2A FAF2 FZR1 CLCN4 ATP13A2 GAP43 MAP4 GPN1 EIF2AK3 R3HDM1 SAXO6 UNC45A MRAP2 TET2 RBBP8 RAD50 YWHAQ SPOCK1 OPRD1 RANBP9 STK39 TRIM27 AFG2B RASD2 UBTF HOOK3 ELOC GPR162 ETV5 PARP1 PPP1R15B OXSR1 CUL1 LONRF3 TRPC4 TMBIM4 SNAP23 SYTL2 PTDSS1 LASP1 TOP1 PIBF1 PRDM10 CCNDBP1 ZC3H18 ABCC1 CBARP BRD3 PCDHB14 PLXNC1 RPAP3 PTPRU OSGIN2 TRIM28 RANBP3 ZMYND19 BACH2 ARRDC3 ANKRD6 DNAJC17 LINS1 CD59 PUM3 PWWP3A SAFB ATG5 SBNO1 WDFY3 PNPLA2 CUL4B STAT2 MCPH1 CDK14 SNAP47 IGSF3 PHF12 KCNS1 MTERF2 FAM53C ULK2 PRPF8 GPR158 SQSTM1 TUBB3 RALGPS1 INO80D FSCN1 DDX10 TOX XRCC1 EWSR1 PLA2G6 TSPAN13 SF3B1 TMEM39A CHD5 NFAT5 COL23A1 LTA4H NYAP1 PAPSS1 FILIP1L HERC6 RACGAP1 UBA1 AJAP1 SMURF2 GABRA1 PDCD10 SIRPA IRGQ PTGFRN AFF2 FH MTCH2 GABRA4 LGALSL POLR2A MAX DYNC1H1 BLOC1S2 RANBP2 VDAC1 MAP2K4 HEATR5B PTOV1 DHX34 BRD4 UBE2D3 BRINP1 DPM1 FLOT2 SATB2 PSMD1 CHFR ERCC1 NCSTN STRN3 IVNS1ABP STX1A NUTF2 USP7 MYBBP1A HNRNPF CCDC43 PRMT9 NUDT21 PPP2R1A EIPR1 SPART CDK5RAP1 GMFB RAVER1 SIRT6 CTNNA1 SMARCA5 DLD PIKFYVE CDH3 CEP170 NCOA1 XPO7 RBX1 ABL2 RFTN1 STAT6 SIRT1 ATF2 RGS4 STX7 TMEM9B OGT MTRES1 KPNA1 SLC43A2 LAPTM4B RNF180 ENOX1 GHITM VDAC2 ZNF592 SNX17 DOC2A GYS1 OPTN SRPK1 JAK2 CELSR2 DACH2 MCTS1 TCP1 RNF2 HPRT1 RMND1 MAOB CPNE9 SSB RBM23 BCORL1 ELMOD2 STK32C RIMKLB TIAM2 TSPYL5 NVL ZFTRAF1 EPDR1 DIS3 P4HA1 PLS3 AMIGO1 HEATR6 MLF1 LRPPRC WARS1 PNMA1 NAP1L4 SNX4 CTCF RPA1 EPRS1 FN3KRP ABCC8 CHKA GLCCI1 RNF38 ATL3 GTPBP4 PLXNB2 FAIM2 FAR1 STAT4 TUBB4A CCT2 RPA2 PSMC5 NUP98 RIC8A PRMT8 KXD1 STMN1 CBX3 MXRA7 PDPK1 RARB DHX30 TRPM2 MEN1 TMX2 E2F3 CBX5 ERCC6 GIGYF1 PRKACA GMEB1 CSE1L RNF112 IGSF8 RRM1 VIPR1 USP38 ZNF76 FBXO42 ATXN1 IPO9 NIN GUCY1A2 CD2BP2 MAVS ADNP TCERG1L PNPLA6 IFNAR1 PSRC1 SIN3A TPST1 TJP1 FLYWCH1 KDM1A EIF1B BTRC STS GSTM3 EGLN1 INKA2 SRD5A1 ZCCHC17 FXYD7 TAF1 KCNC4 MDC1 TELO2 IARS2 GABRB3 PPM1D TSPAN3 SH3BGR PRR13 MAPK11 IFT57 GMEB2 CLPTM1L SND1 SCN4B RTCB THYN1 NXF1 NUMB CDC123 ILDR2 MAP2
Column: media-7.xlsx-state2_vs_state3_DESeq2_across-State_2_pTau_resistant_vs_State_3_pTau_vulnerable_comparision_using_DESeq2_pbulk_donor_paired

Genes (685): PSPC1 EIF5A TERF2 HSPD1 HSP90AA1 ADORA1 GABBR1 PPID PTK2B ACSL4 SLC8A1 MFN2 NAP1L3 KIAA1191 PIK3R2 PTPN5 PRXL2A DDX3X UBE4B CHD3 MAD1L1 OGFR ATXN2 RBBP4 ARHGEF2 OCRL URGCP PSD GPR137 PNPLA2 DNAJA1 PSD3 OSBP2 STMN1 KLF16 HSPA9 GNAQ POGZ PI4KA PPFIA4 JAK1 CDK5 HSPA8 GABRB2 MAN1A1 SMC3 XRCC5 PRPF31 SLC17A7 NNAT PER3 RANBP3 POLR2B ZMIZ2 TRAP1 CDC73 PRKCB NCLN KPNA6 YJEFN3 FAM193A CSNK2A1 YLPM1 RASD1 KCNT1 SAT2 DNAH1 HYOU1 CDK16 NEFL DST SDHA DCTN1 PLEKHM2 CACNA1C HNRNPLL CRKL OGT YWHAZ BCL7B OLFM1 PRKCG TKT FASN DNAJB2 TYRO3 SMARCA4 TOP1 TAFA5 BRD4 PAPSS1 SAFB MAEA KCNJ9 MAPT SNAP25 PSMD3 CX3CL1 AP2A2 THY1 UCHL1 HNRNPH1 MAPK8IP1 SSB SPART CCT6A LASP1 TRIM28 ADAR PKM MRTFA EWSR1 UBAP2L FTL ITPRID2 CCT2 CYP46A1 CTSA MAP1S OGDH FUS CUEDC2 RNF167 ATL1 SCN3A TACC2 MAPK11 STRN4 B4GAT1 NRN1 SOD1 TRRAP CDH22 TPT1 ATP13A2 SCRN1 TSC2 SPATS2L KIF1A STUB1 NCAM1 VPS4A FXR2 L1CAM SREBF2 BRSK2 CDC42 USP7 ATP1A1 DBN1 ZMYM3 BSDC1 EIF1B UNC5A ITPR1 DDX6 GLRB GOT1 ACTN1 SEC16A ECPAS SACS FLOT2 ACVR1B MCM3AP NIN ATF4 THRA PDZD4 STMN2 TUFM DNM1 CNTNAP1 C1QBP CALM3 DHX30 UBTF DVL1 EIF4G1 RIMS4 ENO2 MAP1A GMFB FAM117B MPDZ BAP1 PREPL PITPNB MXRA7 SSBP3 CCDC136 SRI RHOA PEG10 MPHOSPH9 PEA15 PRRT2 OTUB1 CANX NR1H2 CADM4 MAP7D1 PDPK1 CELSR2 SLC35E1 CACNA1B EGR3 CADM3 SMARCA2 NYAP1 PLEKHA1 TFE3 NME1 TOM1L2 TERF1 IGSF9B PDGFA AKT1 TARDBP SDHB ABCA3 STK32C SLITRK1 ATP6V1H POLR2C RPN1 FTO MYO5A KAT2A KIF2A AKT3 RAD54L2 CDC34 TCF20 SMARCB1 ZBTB4 GRAMD1A PYGB RAB7A STAT2 DOC2A SPECC1L ABAT IQSEC1 LDHA PRNP TTC9C FURIN STAU2 RBM15 XRCC6 SIRPA CLPTM1L EPB41L3 TSPAN13 AP1M1 LUC7L MAPRE2 EPHA4 NUTF2 TP53BP1 BRINP1 NXF1 SEMA4C P4HB PPP1R9B PNMA1 ZMIZ1 EEF1G HNRNPD BTRC ADCY2 AXIN1 NDRG4 ADD1 PTGES3 SCN4B PINK1 HMGCR LONP1 POLDIP2 GRIN1 UBE2D3 HNRNPM PEF1 MEGF8 TSPAN3 ELMOD1 EEF1A2 SMARCC1 FABP3 PSMD2 GNAO1 WDR26 ARL8B SEPTIN9 CDK10 MAP4 STAU1 KPNA2 SF3A1 SPECC1 HUWE1 LPIN1 CTBP1 RTL8C P4HTM SYNGR3 KCNC4 PRKCZ VSNL1 MAPK8IP2 FXYD7 NPTN SCG2 NOLC1 SIRT2 SHANK3 WARS1 RGS4 RANBP9 EIF3A CD200 NSD2 ZCCHC8 PLXNB2 ATP5F1A CAMK1 CREBBP TRIM23 CNRIP1 SH3BGRL2 GTF3C1 IGSF8 THRB RMND5A PSMB5 NFE2L1 HPCA GHITM RHBDD2 MAPK8IP3 XPO1 ARRB1 PSIP1 RABL6 PSMC5 RCAN2 ADCYAP1R1 STX1A PHB2 ZYX SPIN1 R3HDM2 TCF4 MAPK10 CCAR2 IRS2 KDM1A PPP1R16B BCL11A ATXN2L TOP2B FAM168A SMARCA5 TNFRSF21 FAIM2 SATB2 TUBB4A FSCN1 HCN2 RUBCN CAND1 AJAP1 RAP2A RUVBL2 GTF2I HSF1 ATRX PDXDC1 TYK2 BAG6 SEZ6L2 KPNB1 AMFR RBM10 USP11 AGAP3 AP3D1 SSRP1 YTHDF1 PNMA2 CREG2 PPP2CA MEIS3 NTRK2 SND1 GABRG2 LATS1 NCOR2 KIAA0408 DLG4 RBM19 CDC37 FDFT1 HERC2 ZSCAN26 SYP BNIP3 ARF1 FZR1 EPHB6 ATXN1 HEXIM1 CACNG3 GANAB RNF187 SRCIN1 CUTA STK11 TSPAN7 KNDC1 VDAC2 TSPOAP1 ADGRB1 PRICKLE2 FEZ1 KCNQ2 PARP1 TUBB SLC25A4 PDE2A NRXN2 PRPF3 PTK2 PSMD1 VSTM2B CRY2 HTT CBX7 PELP1 PARK7 NAP1L4 PRKAR1A MSH2 UBE2I ELAVL1 AKAP11 MED12 TBCK SYNM NBL1 ABCC8 MICAL2 HSPA4 CLSTN1 DDX27 CEP170 MRFAP1L1 SNX27 USP5 VPS35 KCNMA1 PRKACB TOLLIP RAD50 TUBB2A PTPRF DDX39B XPO7 VDAC1 DDX1 BRI3BP PPFIA1 CSNK2B GABRD MTA1 TPPP CCT3 WBP2 ZER1 YY1AP1 ZNF451 MAPK3 SH3GLB2 CKAP5 WDR37 AP2M1 SCN8A KHSRP PSME3 GAP43 XPO6 GLCCI1 DHCR24 GLS SMC1A HIF1A TRPM2 NRXN1 APP PDHA1 KCNV1 NCS1 FLCN RIPOR1 WASL PRPF8 GPR162 TUBA4A SLC6A17 GRM5 PRKACA GDA NOM1 MAP1B USP10 MAP2 FIP1L1 RIMS3 DNM2 ZNF106 BMPR2 SESN3 ZC3H18 COMT PTPA PPP2R1A SH3BP5L CACYBP DCLK1 DMWD CLK2 MAP2K1 RTN1 CAMK2A UNC13A TCP1 PAK1 HSPH1 DTX1 CCK UPF1 GRIA2 ADGRL1 FIBP RBM14 GABBR2 KMT2A AP2A1 PDE4DIP GIGYF1 CAMSAP2 CTNNA1 CCT5 YWHAQ CUL1 PPP3CA SF3B1 CNNM1 CYFIP2 BAIAP2 IPO7 MYH10 KDM6B PRPF19 RANBP2 KCNH3 B3GAT1 NCEH1 SART1 GSK3A LAMP1 PIN1 SUGP2 DIS3L2 DPYSL2 CTNND2 PFKP CCT7 MARK2 EP300 CLSTN3 ADGRB2 CPSF6 PPM1A PAK2 PRMT1 MRTFB BEX2 ELK1 CPEB1 PNPLA6 KCNC1 PTOV1 GRK2 R3HDM1 MAP1LC3B POMGNT1 BAALC ATP2A2 IPO5 PFKFB3 ARHGEF7 CCT8 NONO ARHGAP35 PRRC2A RILPL1 CHRM1 PLEC DNAJC9 PLCB1 DMXL2 MAP1LC3A CAMKV TMEM130 VAPB PAIP2 FZD3 AFF3 NFAT5 SSX2IP HIVEP2 BCR MAPK1 STMN3 DNAJB1 RAN CSNK1E NCOR1 GABRA1 IRS1 DDB1 HECTD4 RANGAP1 CLTC NUMA1 HK1 FAM53C AP3B2 NEFM APOL2 PTPN11 POLR2A UBA1 HDAC2 CLCN4 FHL1 CTTN SFPQ ATP2B1 KMT2D EHMT2 SART3 VSTM2L CAMK2B U2AF2 FLII CCDC6 CDKN1B KCNC3 SMARCA1 LENG8 PGK1 OPTN ILF3 DYNC1H1 HNRNPUL1 CUL3 SNRNP200 PCDH10 NIPSNAP1 NCOA1 CCDC124 ZFAND5 GRIA1 PIK3R1 LRRC47 AKT2 PKD1 NEUROD2 DKK3 CHD5 ULK1
Column: media-7.xlsx-Sheet1-gene

Genes (115): CCT7 RANGAP1 MAN1A1 TUBB2A CLPTM1L VSTM2B MAPK8IP1 HSPH1 EEF1A2 SMC3 HSPA9 STK11 PPP3CA DHCR24 CACNG3 PSMC5 FTL CNTNAP1 PAK1 HEXIM1 FABP3 MAP1B DYNC1H1 SMC1A GABBR2 B4GAT1 PGK1 TUBB4A RHBDD2 VDAC1 FASN DCTN1 NRN1 SRI IGSF9B RCAN2 PTK2B HERC2 SLC17A7 CALM3 VAPB SMARCC1 CCK GABRA1 ZCCHC8 PCDH10 ATP6V1H PRMT1 KIAA1191 PIN1 PPP1R9B NNAT YWHAQ HIF1A TRRAP OPTN HNRNPUL1 GDA NEUROD2 SESN3 NCS1 PRKCG CTTN NBL1 DNAH1 KCNV1 ITPRID2 VSNL1 PINK1 AP2M1 TRAP1 KCNC1 SMARCA5 ATP2B1 TYK2 CDH22 SPECC1L SPECC1 PEF1 CLCN4 SYNGR3 TSPAN7 CACNA1B SYNM YJEFN3 PTPN5 MAP1LC3A GTF2I SCG2 NUTF2 PDE4DIP PEG10 PLEKHA1 SNAP25 UNC13A CLK2 MAP2 LRRC47 SLC8A1 PLXNB2 DNAJB2 NFE2L1 HSPD1 FZR1 RUVBL2 GRIA1 BEX2 RILPL1 SF3B1 CYP46A1 PRKACB PNMA2 PTPA SLC6A17 KDM6B
Column: media-7.xlsx-Sheet2-Gene

Genes (47): B4GAT1 GABBR2 BEX2 PRKCG CDH22 KCNC1 IGSF9B CLCN4 DCTN1 NFE2L1 NUTF2 PEF1 MAP1LC3A YJEFN3 DHCR24 MAP1B SNAP25 NRN1 NCS1 NEUROD2 RHBDD2 PINK1 NNAT PNMA2 CACNG3 PIN1 PLEKHA1 CTTN PAK1 AP2M1 GRIA1 CACNA1B NBL1 FASN UNC13A PEG10 SLC17A7 RILPL1 CYP46A1 TUBB2A VSTM2B TUBB4A SLC6A17 PTK2B LRRC47 CALM3 SLC8A1
Column: media-7.xlsx-Sheet4-Gene

Paper: PMC13779340 (part 3 of 3)
